Paper: PMC9306206
Source: Rummagene, which extracts columns of genes from supplementary tables. Genes are given as human symbols even where the study used another organism, and not in the table's order.

Column: 12915_2022_1367_MOESM6_ESM.xlsx-Table_S7_-_ACH-Gene
Caption: (VEP) [39] and counted the number of each annotation category (Additional file 1: Table S**6**)  Additional file 6: Table S7. List of loss-of-function (LOF) novel variants of M.Yunnan.West populations. LOF novel variants for each M.Yunnan.West were defined as a variant with a high impact classification or a missense variant whose SIFT score is lower than 0.05 and PholyPhen score is higher than 0.446
Genes (350): ATG10, LYST, CEMIP2, CCDC88C, FRMD8, COX5B, TMPRSS9, S100B, INTU, CNNM4, DAB1, NOTCH2, PTPN18, DIPK1C, SRP68, TCOF1, MCTP2, HERC3, OR4Q3, ASB4, PNMA8B, SP5, CLEC14A, MAMDC4, CD96, SAMD11, ME1, NUBP2, SEPTIN14, XRRA1, DHX34, SIGLEC11, NCKAP5, MAST4, SNCAIP, METTL26, SCRIB, STIL, BDKRB2, NLGN2, HOXB8, AQP6, SUPT4H1, CPNE3, ANKRD18B, JUP, HTR3D, CSN1S1, CABYR, IL17RB, C1orf167, ZNF646, NDRG1, RYR3, DPH7, KIAA1549, TRIM7, C2CD3, DDX10, ZNG1A, PTTG1IP, PLA2G4D, TSPYL6, FOCAD, JAK2, SAMD9L, MSRA, LSS, RECQL5, SPEF2, CIMIP2B, C21orf91, LAMC1, ELP3, IQCE, GMPPA, GLDN, SCNM1, TROAP, NAA20, URB1, ATP9B, OS9, HHEX, ARID4B, DDX54, MAML3, TGFBR3, CYP1A1, KCNE1, ABCC6, PRSS55, SERINC2, COQ4, FBL, RALY, ZNF609, ADAM22, BRCA1, P2RX7, CYB5A, MATN1, SYNE1, SELENBP1, ESRP1, R3HCC1, CDK13, NEK1, SCRN3, SLC20A1, DOP1B, PNPLA2, CELSR1, C1orf87, TMCC3, SLC9A1, DEFB128, MAPK13, HOMER3, WDR24, APBA2, CFAP44, PLA2G12A, LCOR, TAF4, FLNB, CAND2, MYH2, NLE1, SLC25A40, ITGAL, OAS3, NAGA, KLK12, PATZ1, NMUR2, MIX23, NSG1, SLC37A3, MAP1A, HEXD, SLFN12L, ADH4, WDFY2, RIT2, NUP98, TBX15, ADGRV1, CHML, C1orf116, STOML2, LRP2, HEATR5A, FSIP2, PKD1L2, RAD21L1, ZAP70, MTUS1, ACTL6B, DNAJC13, CAVIN4, FCRLB, KTN1, ALK, PLIN5, CGB7, HERC1, IZUMO4, SPATA19, CEP192, SLC22A17, BRINP1, UNC79, RMC1, PPP6R2, KDM4C, MYH14, PUS1, LRTOMT, USP36, SETX, TBX3, MAEL, ACSM5, ANO8, ASIC5, CA1, DPH1, DNAH17, MSLN, REX1BD, ATRNL1, CYP19A1, EMC7, FTSJ3, ADAMTS12, ASIC3, TAF1L, LRRC25, SPATA21, KANSL2, ABCC12, DZIP1, AKR1C4, KANK4, FAM135B, LRP6, CTSC, COBL, FRMD3, PRKCD, STAG3, BTBD7, EIF4G1, CEP89, PDE9A, RYR2, TULP1, HSF4, MLIP, TRMT2A, CACNA2D2, TTLL13, HMGB4, ALOX15B, PALM2AKAP2, WDR86, CPED1, TMC3, MUC12, TFEC, SPNS3, DCTN1, GTF2IRD2, SEMA3E, GPATCH11, RGPD4, PTPN13, POLR1E, ADGRA2, UPK3A, AKR1B15, CDC14A, IGSF9B, CWH43, ZDHHC8, CSMD1, NCKIPSD, GRK2, ZSWIM8, JAGN1, NBPF4, TEAD3, SOCS5, WNT10B, ZNF837, OLFML2B, RBL2, COL1A2, ARHGEF39, PNPLA5, COL12A1, MED12L, KCNN4, MBOAT2, ADGRB3, KNTC1, TRPV1, PRPF40B, B4GALNT2, CHRDL2, DCAF5, MCM6, RNF25, PCDH1, TP53INP2, AHI1, TNNI3K, LSR, TAS2R5, ZRANB3, MUC4, ABCA7, BICC1, ANKRD30BL, CRCP, PPP1R9A, ZNF792, RBBP8, ICAM3, GAPVD1, RBM19, NBAS, FAU, PARVG, TEK, RSL1D1, TARS2, FGGY, ABHD16B, MYH13, UBE2G2, SEMA3C, CDK14, CPLANE1, EFNA1, AGO2, CD109, CYSRT1, PSD3, ACSF2, OR1L8, TTN, SYT6, APP, TTC24, CCDC80, MAPT, SOX30, TFPI, OR2T10, CACNA1E, MYO18B, GOLGB1, AKAP13, MYO3A, DHH, CHRNB4, SGSM2, TDRD3, RUNDC3A, USP50, ABCA10, WDR3, UBQLN1, LRBA, OBSCN, CPT1B, WRAP53, AGRN, TCF4, AOC1, ABCA13, CANX, KIF26A, SDK2, VWA5B1, COL6A5, TMEM184A, C10orf105

Column: 12915_2022_1367_MOESM6_ESM.xlsx-Table_S7_-_DAI-Gene
Genes (122): S100B, SPICE1, PKP2, GLT1D1, HBA1, RUSC2, AK3, KIF26A, MIF4GD, SLC25A41, RIMS1, CSMD3, ARHGEF7, KRT40, INSRR, ESR1, DNAH3, PRKAR1A, RYR1, BPGM, DYNC1I1, DDX4, BCAR1, LTBP1, ZFP91, LRBA, NPDC1, ABCA10, GDF5, NDST2, NPHP4, SMIM7, SPDL1, ZNF541, DCLRE1C, CDT1, SORBS2, DOP1A, RAB11FIP3, KHDC3L, DDX11, FOXF1, HS1BP3, EMC6, JAGN1, SASH1, FBXO10, SEC23B, MAPT, TBX18, MED18, RPLP2, KMT2D, CLTCL1, CNKSR1, CEP295, FSTL4, LINGO1, MORN3, THSD4, SETX, COL6A5, MYBPC3, NEXN, PENK, MTCL2, BMP2K, TFIP11, MFHAS1, MAP1A, IKZF3, BTG2, KRT78, NEDD1, NUP98, C1QL4, FREM1, WDR46, PER2, LRP1B, WDFY3, ZNF236, WDFY4, NEIL1, FCGR2A, TMPRSS11F, ZBBX, ABCB4, DGLUCY, ANK2, CRIM1, FBLN2, SLC6A16, MBD5, PAPOLB, XPC, HMCN2, BUD13, SLC25A22, LYST, CNOT2, LMAN1L, FAM135B, ME2, LPA, NUMA1, CHRNA7, LYAR, CBR3, ATRNL1, C5AR2, GOLGB1, EMC7, SPAG5, FOXE1, SEC24C, CTBS, GGA1, RELN, SMG1, TEFM, STAG3

Column: 12915_2022_1367_MOESM6_ESM.xlsx-Table_S7_-_DEA-Gene
Genes (362): PAX8, KCTD19, ODAD2, THSD7A, FBXL18, ABCA10, KIAA0930, ATRN, EPHA4, SARM1, SLC8B1, AGAP1, FREM1, COL6A5, STARD3, SLC17A9, GINM1, L3MBTL1, RAPH1, DHCR7, USH2A, ATP1A2, STIL, SYNGAP1, HRH3, PSKH2, GAPDH, DOK7, SFXN3, ALDH9A1, MYLK, AMMECR1L, TMEM184A, LSMEM1, MUC5B, CCDC63, HLX, AJM1, ACP3, ACKR2, RASSF6, SERHL2, TONSL, NEK1, QTGAL, HHAT, PGS1, PGAP1, SLC7A9, DDX31, CEMP1, PTPRD, COL28A1, UNC80, SMC4, NRSN2, SLC1A7, BMAL2, NEO1, FREM2, KRT12, VN1R1, CCDC172, DNMT3B, SUPT20H, PRKCQ, CPS1, HSPA12B, TMCC3, IGDCC4, ATL3, CCDC68, TM4SF4, LRBA, NDRG4, FHAD1, TRPS1, REPIN1, PICALM, LMNTD2, MCAM, FMN1, SLC18A1, LSS, TICAM2, HERC1, ADAMTSL1, PMS1, ZDHHC4, BBS1, CCDC198, ZBTB8A, RNF213, PDXDC1, ADGRL1, AKAP9, PRPF4, DNAH7, CEMIP2, TMEM44, DLK1, AP4B1, ICAM3, METTL17, APOD, TDRD7, TSPAN4, HOXA10, NR0B2, CAVIN4, ESYT3, AHRR, CDON, TECTA, ZNF347, NBEAL1, MUC4, NBEA, CHRNA2, RAI1, PROM2, SP2, MIS18BP1, CPZ, CLVS2, JAGN1, ZNF534, CLCNKA, OR2AP1, EMC7, ADAM28, C1QTNF5, FARP1, LIMCH1, CD36, HUS1, ZKSCAN5, ECM2, C16orf46, MPEG1, FNDC8, SLCO4C1, LRIG1, ADA2, CSF1, FBF1, LRCH4, MANBA, GARIN3, SLC47A1, TMEM120A, CLDN22, ZFHX4, CCNG1, SERPINA4, FYB1, ACAA1, PTPRB, PPP1R12A, CEP76, TNFAIP3, PLOD1, ACOXL, MTCL1, RHBDL1, SPMAP2, TOPBP1, SLC22A24, PHTF1, INSM2, GPR25, GRP, BMP1, OR51M1, LRPAP1, VWA8, DNMBP, MED27, DPM1, SLC39A13, CRAT, ZNF71, GNAS, SCN2A, CAMTA1, DNAAF5, PLD4, FAAP20, HGFAC, MX1, ATG3, RPGRIP1L, HELZ2, AP5Z1, OCA2, SLC8A3, MRO, XRRA1, MMS22L, KATNAL1, EZH1, MYO5A, ZMYM4, PNPLA7, DST, ERMAP, MAP9, FAM227A, VPS13C, IAH1, GPR55, NHEJ1, RECQL4, UBE2G2, SACK1H, KNDC1, DNAH8, UBR4, CA3, DNHD1, CACNA2D3, TTI1, FPGT-TNNI3K, EPHB1, MYH13, CSMD3, CCL7, CIC, PNPT1, NRN1L, ZNF106, DNAH3, MINDY4, E2F7, MLIP, ADSL, P3H3, FHOD1, FBXW10B, GALNT6, PRKAR1A, MYBBP1A, CCDC32, PDE4B, SVEP1, PCDH18, AFDN, FRAS1, LIMK1, NR4A3, ASPM, DNTT, NEBL, AOX1, MYBPC3, LAP3, ABCA7, SEC24A, MN1, TXLNA, SLC26A4, MCM10, ROBO1, TGFBR3, ANKRD61, UBE3B, ACSS1, ZNF195, FARSB, TRPM2, INAVA, PARP1, AASDHPPT, TMPRSS5, ZSCAN5A, ITGA6, AMY2A, SIN3A, ZNF285, ILDR1, CFAP65, QRICH2, PIGN, GAL3ST3, ANO2, KALRN, HAPLN2, OR4Q3, CYP1A1, SH3PXD2B, FOXD4L3, ARTN, MNX1, AKAP8, CD101, CSAD, POLQ, ZNF423, SLC60A1, EVI5, PCNX1, GDPD1, SLC14A2, WDR93, MAFA, ICAM2, CCDC171, WNT5B, PKN1, SLC27A1, CASP3, CCDC82, ZNF653, CRYM, APBB3, DMXL2, FSIP2, THNSL1, HINT3, TOM1L2, OGG1, ADGRL3, AHNAK, PCDHA4, NBPF10, LRRC28, FBN2, ABLIM2, MTCH2, CPEB2, EPX, DNALI1, PITHD1, HEATR6, RGMB, PIGZ, PAMR1, SPATA31A3, GLYATL1, MS4A7, PLEC, EPHA8, RBBP6, ZGRF1, CCDC38, GPRC5B, MRPL13, DOCK10, PTPRZ1, FREM3, PSMC3, NCKAP5, POT1, TMEM232, GASK1B, POP1, CDH17, FCHSD2, PPT1, CBX2, ADAMTSL4, SLCO2A1

Column: 12915_2022_1367_MOESM6_ESM.xlsx-Table_S7_-_JIP-Gene
Genes (302): KBTBD12, SLC30A6, KIF7, NCBP3, PCDH15, CFTR, IL6R, MAPK3, PLRG1, HDAC3, FARP1, PHLDB1, ROBO2, NBEAL1, ZZEF1, HMCN1, THBS2, DMXL2, PCDHGA6, CCDC178, ZNF521, ZNF691, EPS15, ACAD10, ZFAND1, RND2, CFAP74, AQP10, UBE2G2, CCDC138, DNAAF2, NME8, FSIP2, AK9, TMCO5A, CPLANE1, PRODH2, RASA3, ADAMTS13, SPAST, TMCO4, THBS4, FAN1, TMC3, NBPF4, AKAP9, DMRT2, OR10C1, DUSP5, IZUMO4, MYLK, STAP2, HMGXB3, SCRIB, SMTN, GRK5, PRCP, CEMIP2, VCPIP1, TTN, STAM, NAALAD2, SEC14L1, WWC2, TREML1, PTPRS, NOTCH3, FBXW2, PHTF1, APBB1IP, CCT6B, SNX31, OR52N5, UNC13C, PRKAR1A, RAD51B, AKR1B15, ZFP36, ZIM2, COL4A4, HBD, PTPRK, ADORA3, PPP1R1C, FLVCR1, NFKBIL1, NUTM2A, PCDH18, LRTOMT, MIA3, SESN1, RMP64, NAV3, PRDM14, MYH1, KNSTRN, ACO2, AUNIP, GGTLC1, BPTF, GTF2H1, AJUBA, OR7G2, GFY, NUP155, GSDMA, OR11A1, TRIM69, FAM185A, CD177, VDR, RIMS1, JAGN1, STK17B, DHX57, MFSD8, GARIN5A, INSYN2B, MRM3, GPC2, TRIM35, CCDC13, TRIM29, QSOX2, EFNB3, DGAT1, UNKL, SLC1A2, NBPF1, LAD1, DNAH3, OTOP2, CDON, RLN3, DNAH8, MUC3A, FOXH1, SUN1, SMARCD2, PMFBP1, ZSCAN9, RFX7, CORO7, TACSTD2, NUP54, EMILIN1, OC90, ASXL3, GARIN1A, NTN3, TACC3, ACTL7A, LENG9, PLEKHA6, ZIC4, VWF, SCAMP2, SPEF2, PLSCR5, SLC2A14, SACK1G, KMT5A, RAD21L1, MYH9, EML2, NFASC, TTC21A, HRC, ACSF3, TMEM161B, MOB3C, SERPINB9, MTG2, NBEAL2, CUL9, SYT4, CDH16, MYT1L, UBQLN1, LRBA, NSUN7, PSRC1, ATP1A2, PDE4DIP, SLFN12L, NSMF, RIOX2, IQCE, HACL1, SNAI3, MUC4, ARHGAP15, CCDC170, AOX1, TFEC, RHBDD3, HNF1A, TMEM25, PIK3CB, ADAM11, MLIP, ZKSCAN1, KCNH5, ERAP2, RBL2, ANKRD11, PDXP, TRPM8, CADPS, OR1S2, OAT, PXN, ABCA7, MED24, KIRREL1, PPP6R1, CAVIN4, OR1S1, SULT1C4, PCDHAC1, BFSP2, DENND2A, TUBAL3, MSLN, DNAH11, SCTR, CACNG6, ZUP1, CUX1, TNR, ARHGAP39, LGALS12, TPRX1, MRPS30, LTK, DPYS, RHCE, ATXN2, GPR55, KIF22, SLC24A1, EXOC3L1, VMA12, MAN2B1, FDXR, GRIN2A, CAPN10, MYH8, TMEM33, MCM7, OBSCN, MDH2, TRPV1, FRS3, ALKBH3, HOXB2, EIF4E1B, TCOF1, PPP4R4, ZNF385C, CHKA, LMBRD1, USP40, BRMS1L, NAALADL1, FGFR1, MAPKAP1, WDFY4, ACAD11, C10orf90, IQCH, SEPTIN12, CDH23, CARM1, NKPD1, PDE4A, RPS6KA4, MDN1, SH3RF1, PATJ, RPAP1, MCTP2, ELAC2, SYNE2, ABCB4, AAR2, COL6A5, ATF7IP2, ZDHHC11, ANO2, STOML3, NAGLU, CCDC91, PRAG1, KMO, CFAP57, CRB1, DPP4, FOLR3, TNFAIP3, GAB1, HCLS1

Column: 12915_2022_1367_MOESM7_ESM.xlsx-Table_S8_-_DAI-Gene
Caption: greater than 0.1 as major contributing variants for these differential adaptive genes (Additional file **7**)  Additional file 7: Table S8. Annotation of major contributing SNPs for adaptive genes with extreme significance. Differential adaptive genes with extreme significance (P < 0.01) with major contributing SNPs are shown in the table. Major contributing SNPs were defined as SNPs with PBS values larger than 0.1 in at least one of the other three M.Yunnan.West populations
Genes (9): TMEM258, TAS2R30, PCNX4, ANKRD36C, SUDS3, RGS9, GOLGA6L1, ZNF431, TMEM121

Column: 12915_2022_1367_MOESM7_ESM.xlsx-Table_S8_-_DEA-Gene
Genes (7): TCTN2, ZNF121, TNFAIP3, C4orf17, MTTP, RAMP3, NPPC

Column: 12915_2022_1367_MOESM7_ESM.xlsx-Table_S8_-_JIP-Gene
Genes (5): SYNC, NDUFAF2, GJA10, PARS2, HLA-DRA

Column: 12915_2022_1367_MOESM8_ESM.xlsx-Table_S9_-_ACH-Gene
Caption: for each target M.Yunnan.West population as the gene sets for enrichment analysis (Additional file **8**)  Additional file 8: Table S9. Differential gene set of each M.Yunnan.West population used for enrichment analysis
Genes (125): ANKRD65, SPINK14, SDHC, NARS1, PARL, SMARCC1, FBXO21, ZNG1B, FSD1, RFX6, NIPAL2, RPRM, ASB16, RPSA, GALC, FOXD4L1, WDR6, HGF, ODAM, RIGI, NOL12, PLEK, MRPL30, OR11G2, NAT14, ZNF727, PSMB9, FAM204A, TMEM229B, H3C2, IFT52, FKBP1A, FRAT1, TMEM200A, OTOP3, ELK4, NUDT6, C1QTNF12, AKR1D1, BCL2L11, ZNF865, LIPT1, LRTM3, CHST2, DPPA4, CHRM5, POGLUT2, NXF1, SPINK1, VN1R5, CD79A, ERGIC1, GLS, EVX1, PUSL1, PPP2R1B, TMEM14A, CNDP2, ANXA6, SGK2, ACAP3, ACO2, PRR3, ASB14, NSD1, CDHR4, ORMDL2, MTHFD2L, ZNF679, PHF5A, DOCK9, ZNF524, UBTD1, LYZ, VSNL1, ALG9, MXRA8, DGKE, ANGPT1, TAP1, DOK5, FDXACB1, PRPF39, SLC7A11, FYTTD1, GNPDA1, SMLR1, BARX2, TJAP1, ERRFI1, FAM114A2, SPATA17, USP8, CAMK2B, ZBP1, CPA5, RAB24, UBE2W, LIX1L, STMN4, ERVH48-1, CDK12, PIERCE2, FAM174B, MFAP3, ZBTB37, NEFL, PAQR8, HES4, CCDC90B, GNG3, MRPL20, C2orf15, DMTN, AURKAIP1, NHLRC1, ADAM20, TIGD4, RNF150, MITD1, MRPS7, GOLT1A, PARD6B, PMP2, CFAP126

Column: 12915_2022_1367_MOESM8_ESM.xlsx-Table_S9_-_DAI-Gene
Genes (225): OR10A5, VWA5B1, BAK1, WFDC12, SEPTIN3, CST8, KL, COLQ, TMEM121, ZBTB12, OR2D2, CNFN, CDYL, ANKRD28, PDE1B, IFT46, DDRGK1, MYRF, SUPV3L1, INSL6, DARS1, OLA1, MRS2, DHRS7, ATF6B, PPM1A, CHID1, CDK10, JKAMP, NXPH1, ARID1B, BAZ1B, SCN9A, SIGLEC9, CH25H, ERF, RC3H1, VPS9D1, ANKRD22, CCDC30, RSPH10B2, GAST, ATP6V1H, PTTG1, ITPRID1, DNAJC1, IL27, SMAD4, PCF11, ZNF319, DCT, RAB36, MUC1, CCDC73, TSEN34, NAA50, C1orf50, ZNF610, CLC, PLSCR2, HLA-DPA1, BCL11A, PIGS, CDK14, SPACA7, CA11, SNW1, CD40, DEFB112, MUC7, HBA1, PERP, PCMTD2, NOL4, FANCA, TM4SF1, MIER1, NRTN, NEU3, ANKRD30B, RSRC1, SIM1, ZDHHC4, MS4A15, CIMAP3, ANKRD36, TRIM46, ACVR1B, TMEM17, POLR2H, ANKRD45, KLHL3, KCNK17, PPP1R1A, CRYBG2, ZNF23, ZNF526, HBA2, LCOR, WIPI1, SSH1, RANGAP1, RELL1, CD1C, GJB2, APOL1, ANKRD61, SUSD6, CDK8, HNRNPA1, LY6E, TIGD3, TEC, XKR6, TAS2R30, OTOG, HMGB1, SIGLEC15, KRT84, MRPL49, CTSS, RANBP17, LY6G5C, KCNK16, CCL2, ARHGAP32, SIN3A, GOLGA6L19, GPT, RPL35, LY9, OR10K1, ONECUT2, CLEC4F, SH3BGRL2, TMX1, GALNT4, BTAF1, INTS15, TMEM258, GOLGA6L1, CELF3, ME2, SIGLEC7, MGAT2, GPLD1, ARHGAP24, CNBD1, CCDC70, MRPS14, OR7A10, POC1B-GALNT4, LRRC9, ABCA6, NLK, PTGER4, EPG5, TAS2R43, KCNS1, DEDD2, PCNX4, CHIA, IL15, MUC3A, FLII, SPP2, PRKAG1, LARP4, DCDC2C, PGPEP1L, BMP5, TMEM237, NUAK2, TMED5, ACAP2, SACK1E, OR1S2, GJB6, GINM1, CCNJL, SMR3A, MPHOSPH8, C4BPB, TEDC2, SNRPB2, ZMYND12, TRIM52, TWIST1, TMEM25, ZNF276, CCDC175, FSTL1, SUDS3, CKS1B, ATP2B2, CCT5, CPEB3, PPFIBP2, SPRING1, RECQL, CCL15, UBXN2A, KRT75, SPRYD7, NANOGNB, FCER1A, CDH26, ZNF431, UGT8, PYROXD1, ANKRD36C, ARCN1, PNPLA2, HACD3, GSTT2B, LEMD3, TMEM91, RGS9, HTN3, IRAK4, CXCL9, GPR135, SPATA31C1, POC1B, CD2

Column: 12915_2022_1367_MOESM8_ESM.xlsx-Table_S9_-_DEA-Gene
Genes (102): RNF13, PRSS22, PGAM1, EIF2B1, ADCY7, MSH2, CPLX1, TDRD12, NCBP1, CCL21, GNAZ, DYNLT2, CCNK, UCHL1, RASSF6, KYAT1, NPPC, ZNF358, SLC15A2, CALM2, TEX36, SAC3D1, DDX55, HMOX2, AVEN, VAT1, NBR1, SELENOK, EIF4E, DNAL1, ZNF792, PROK1, LEPROT, RABGGTA, BIRC7, GP1BB, THYN1, FAM171B, CORO1B, GTF2H3, DAAM2, ATP6V0A2, YTHDF1, MICU1, CCDC97, FAM3C, PURA, TNFAIP3, PPP1R3A, CABP4, WFDC8, OTUD3, FBXL12, MIEN1, HHIPL2, COPRS, CYCS, LARP1B, PPIL3, ANKRD34A, CHMP4A, WASHC5, TCTN2, MTTP, ZACN, ROMO1, LSMEM2, LEF1, SEPTIN5, BRCA1, GLRA1, FUT3, C4orf17, EVX2, TM9SF1, CASP1, SEPTIN10, ILDR1, MCHR1, CD58, SLC45A3, PEX11G, RAMP3, UQCC1, ZNF559, ZNF121, GDF5, ZNF200, ZNF426, RAB11FIP2, PLAG1, CARD16, CABP2, ACKR3, TTF2, RPS6KB2, SLC35D2, HSDL2, SQLE, NOC3L, ZMYND10, DEFB132

Column: 12915_2022_1367_MOESM8_ESM.xlsx-Table_S9_-_JIP-Gene
Genes (102): E2F2, MDN1, RAD51C, PPM1N, ARL6IP6, TLNRD1, UQCC4, HID1, KLHL30, NELFA, CD160, ZBTB8A, ANXA10, OTOP2, ANKRD6, LSM5, ERCC4, OR6C76, CALU, STYXL1, COG4, PRPF40A, ERCC8, RNF183, SMARCD3, ELOVL2, OPN1SW, GJA8, TRIM40, MDH2, PPM1E, PATE2, C1orf210, TPRN, ENPP6, SEC24B, GUCA2A, AGK, MTX3, FMO3, PLBD2, GRIK5, ZNF804A, SF3B3, NDUFAF2, GOLT1B, ZNF691, SPIB, CDC27, TSLIG1, TLCD2, RBBP4, FAM209A, HNRNPC, GJA10, ACRV1, EEFSEC, SLC8B1, ZNF574, ANXA3, MRTFB, ATXN7L2, UBE2K, FNDC3A, CCDC102A, CYP7B1, MOGAT2, TUBA1B, KRTAP2-3, CYP26C1, CSNK1E, LYRM2, HBD, ARB2A, POLR1E, PARS2, COL22A1, B3GAT1, SPRED2, GDF3, HNRNPUL1, B3GNT3, RGS6, HSF5, GBA1, SYNC, ZNF222, DDX19A, TMEM54, EMC10, ZNF683, HLA-DRA, DNASE1L3, SIRT6, DNAJB7, NXPE1, SPMIP3, PPP1R11, SEPTIN4, IL36A, DDX10, CHST12
